Paper: PMC9206660
Gene lists read by software from the paper's tables and supplementary files (Rummagene). Names were converted to human gene symbols, whatever the organism studied; row order is not kept.

Column: 41467_2022_31270_MOESM5_ESM.csv--GeneSymbol
Caption: We performed three biological replicates of peptide-PE**2**  Supplementary Dataset 2
Genes (388): ABRAXAS1, AEBP2, AHDC1, ALKBH1, ALKBH2, ALKBH3, ANKRD28, ANKRD44, ANKRD52, APAF1, APEX1, APEX2, APLF, APTX, ARHGAP8, ASF1A, ATE1, ATM, ATR, ATRIP, AURKB, BABAM2, BAP1, BARD1, BAX, BBC3, BCOR, BLM, BRCA1, BRCA2, BRIP1, BUB1, BUD13, C1orf174, C5orf24, CAPN15, CASP8, CBX5, CCND3, CCNH, CD82, CDC40, CDK12, CDK7, CDKN1A, CDKN2A, CENPE, CETN2, CGGBP1, CHAF1A, CHD2, CHD6, CHEK1, CHEK2, CHMP2A, CLK2, COP1, CRIP1, CUL3, CUL4A, CUL5, DCAKD, DCK, DCLRE1A, DCLRE1B, DCLRE1C, DDB1, DDB2, DDX41, DEK, DHX40, DHX9, DMC1, DNA2, DNTT, DUSP12, DUT, EEF1A1, EID3, ELOA, ELOB, EMC7, EME1, ENDOV, ERCC1, ERCC2, ERCC3, ERCC4, ERCC5, ERCC6, ERCC8, EXO1, EYA1, EYA3, FAAP100, FAAP20, FAAP24, FAF1, FAN1, FANCA, FANCB, FANCC, FANCE, FANCF, FANCG, FANCI, FANCL, FANCM, FAS, FBXO4, FEN1, FLYWCH2, FOXO3, GADD45A, GADD45G, GEN1, GPATCH11, GPI, GSS, GSTCD, GTF2H1, GTF2H2, GTF2H3, GTF2H4, GTF2H5, GTF3A, GTF3C4, H2AX, HDAC2, HELQ, HES1, HFM1, HIC2, HIRIP3, HLTF, HMCES, HMG20A, HMGB1, HMGB2, HMGN1, HMGN5, HUS1, IGHMBP2, INTS5, JPH1, KAT5, KDM2A, KIN, KLF16, KNTC1, LENG8, LHX9, LIG1, LIG3, LIG4, LTAP1, LUC7L2, MACROH2A1, MAD2L2, MAZ, MBD4, MDC1, MDM4, MECP2, MED13, MED15, MGMT, MLH1, MLH3, MLLT6, MMS19, MNAT1, MPG, MPLKIP, MRE11, MRGBP, MSANTD4, MSH2, MSH3, MSH4, MSH5, MSH6, MTBP, MUS81, MUTYH, NABP1, NABP2, NBN, NEIL1, NEIL2, NEIL3, NFATC2IP, NFRKB, NHEJ1, NOSIP, NPM1, NSD2, NSMCE1, NSMCE2, NSMCE3, NSUN2, NTHL1, NUDT1, NUF2, NUP188, OGG1, PALB2, PARG, PARP1, PARP3, PARP4, PAXIP1, PCNA, PCNP, PCYT1A, PER1, PFKFB2, PHC1, PHC3, PHF10, PHF8, PIF1, PIK3C2A, PMS1, PMS2, PNKP, POLB, POLD1, POLD2, POLD3, POLD4, POLE, POLG, POLH, POLI, POLK, POLL, POLM, POLN, POLQ, POLR2A, POLR2B, POLR2C, POLR2D, POLR2E, POLR2F, POLR2G, POLR2H, POLR2I, POLR2J, POLR2K, POLR2L, PPIA, PPP4C, PPP4R1, PPP4R2, PPP4R4, PPP6C, PPP6R1, PPP6R2, PPP6R3, PRKDC, PRKX, PRPF19, PRPF31, PRPF38A, PSMB2, PSMB4, PTOV1, PURB, PUS7, RAB7A, RAD1, RAD17, RAD18, RAD23A, RAD23B, RAD50, RAD51, RAD51AP1, RAD51B, RAD51C, RAD51D, RAD52, RAD54B, RAD54L, RAD9A, RAN, RBBP8, RBM22, RBX1, RCHY1, RDM1, RECQL, RECQL4, RECQL5, REEP5, REPIN1, REV1, REV3L, RFC1, RFC2, RFC3, RFC4, RFC5, RIF1, RLF, RMI2, RNF168, RNF4, RNF8, RPA1, RPA2, RPA3, RRM2B, RRP9, SCML1, SCNM1, SDHA, SETMAR, SGPP1, SGTB, SHPRH, SLC33A1, SLX4, SMARCAD1, SMC5, SMC6, SMUG1, SNRPD3, SPO11, SPRTN, SRF, SUFU, TBP, TDG, TDP1, TDP2, TECPR2, TELO2, TFRC, TIMELESS, TLK1, TNFRSF10B, TOP3A, TOP3B, TOPBP1, TP53, TP53BP1, TP73, TREX1, TREX2, TRMT6, TSC2, TSEN34, TTC14, TTK, UBE2A, UBE2B, UBE2N, UBE2T, UBE2V2, UIMC1, UNG, USP1, USP34, UTP11, UVSSA, VCP, VPS29, WDR48, WRN, XAB2, XPA, XPC, XRCC1, XRCC2, XRCC3, XRCC4, XRCC5, XRCC6, ZBTB21, ZMAT3, ZNF22, ZNF451, ZNF740, ZRANB2, ZW10

Column: 41467_2022_31270_MOESM6_ESM.xlsx-PE115-Gene
Caption: >1 M NGS reads. Replicate consistency was much higher (R = 0.25–0.52, Supplementary Fig. **3**)  Supplementary Dataset 3
Genes (78): ABRAXAS1, ANKRD28, ANKRD44, APTX, BBC3, BRCA2, CDK12, CDK7, CDKN2A, CENPE, CHAF1A, CHD6, DEK, EMC7, EME1, ERCC3, ERCC5, EXO1, EYA1, GPI, GTF3C4, HIRIP3, IGHMBP2, INTS5, KLF16, MBD4, MDC1, MED13, MSH4, MSH6, MTBP, NFATC2IP, NSUN2, NUF2, OGG1, PARP1, PARP3, PFKFB2, PHC1, POLB, POLD1, POLE, POLI, POLK, POLN, POLQ, POLR2G, PPP4R1, PPP6R3, RAD17, RAD23A, RAD51, RAD51B, RAD52, RAD54L, REV1, RFC3, RIF1, RMI2, RNF168, SCML1, SETMAR, SLX4, SMARCAD1, TECPR2, TELO2, TFRC, TOPBP1, TP73, TRMT6, TSC2, UIMC1, UNG, USP34, VCP, WRN, ZBTB21, ZNF451

Column: 41467_2022_31270_MOESM6_ESM.xlsx-44_sig_hits_10_controls-Gene
Caption: >1 M NGS reads. Replicate consistency was much higher (R = 0.25–0.52, Supplementary Fig. **3**)  Supplementary Dataset 3
Genes (37): ANKRD28, BBC3, BRCA2, CDK12, CDKN2A, CENPE, CHAF1A, CHD6, DEK, EMC7, ERCC5, GPI, HIRIP3, IGHMBP2, KLF16, MBD4, MDC1, MSH4, NFATC2IP, PARP1, POLK, POLN, POLR2G, PPP6R3, RAD17, RAD23A, RIF1, RMI2, RNF168, SCML1, TFRC, TOPBP1, TSC2, UIMC1, USP34, VCP, ZBTB21

Column: 41467_2022_31270_MOESM4_ESM.csv--GeneSymbol
Caption: We screened a library of **1**  Supplementary Dataset 1
Genes (391): ABRAXAS1, AEBP2, AHDC1, ALKBH1, ALKBH2, ALKBH3, ANKRD28, ANKRD44, ANKRD52, APAF1, APEX1, APEX2, APLF, APTX, ARHGAP8, ASF1A, ATE1, ATM, ATR, ATRIP, AURKB, BABAM2, BAP1, BARD1, BAX, BBC3, BCOR, BLM, BRCA1, BRCA2, BRIP1, BUB1, BUD13, C1orf174, C5orf24, CAPN15, CASP8, CBX5, CCND3, CCNH, CD82, CDC40, CDK1, CDK12, CDK7, CDKN1A, CDKN2A, CENPE, CETN2, CGGBP1, CHAF1A, CHD2, CHD6, CHEK1, CHEK2, CHMP2A, CLK2, COP1, CRIP1, CUL3, CUL4A, CUL5, DCAKD, DCK, DCLRE1A, DCLRE1B, DCLRE1C, DDB1, DDB2, DDX41, DEK, DHX40, DHX9, DMC1, DNA2, DNTT, DUSP12, DUT, EEF1A1, EID3, ELOA, ELOB, EMC7, EME1, ENDOV, ERCC1, ERCC2, ERCC3, ERCC4, ERCC5, ERCC6, ERCC8, EXO1, EYA1, EYA3, FAAP100, FAAP20, FAAP24, FAF1, FAN1, FANCA, FANCB, FANCC, FANCD2, FANCE, FANCF, FANCG, FANCI, FANCL, FANCM, FAS, FBXO4, FEN1, FLYWCH2, FOXO3, GADD45A, GADD45G, GEN1, GPATCH11, GPI, GSS, GSTCD, GTF2H1, GTF2H2, GTF2H3, GTF2H4, GTF2H5, GTF3A, GTF3C4, H2AX, HDAC2, HELQ, HES1, HFM1, HIC2, HIRIP3, HLTF, HMCES, HMG20A, HMGB1, HMGB2, HMGN1, HMGN5, HUS1, IGHMBP2, INTS5, JPH1, KAT5, KDM2A, KIN, KLF16, KNTC1, LENG8, LHX9, LIG1, LIG3, LIG4, LTAP1, LUC7L2, MACROH2A1, MAD2L2, MAZ, MBD4, MDC1, MDM4, MECP2, MED13, MED15, MGMT, MLH1, MLH3, MLLT6, MMS19, MNAT1, MPG, MPLKIP, MRE11, MRGBP, MSANTD4, MSH2, MSH3, MSH4, MSH5, MSH6, MTBP, MUS81, MUTYH, NABP1, NABP2, NBN, NEIL1, NEIL2, NEIL3, NFATC2IP, NFRKB, NHEJ1, NOSIP, NPM1, NSD2, NSMCE1, NSMCE2, NSMCE3, NSUN2, NTHL1, NUDT1, NUF2, NUP188, OGG1, PALB2, PARG, PARP1, PARP2, PARP3, PARP4, PAXIP1, PCNA, PCNP, PCYT1A, PER1, PFKFB2, PHC1, PHC3, PHF10, PHF8, PIF1, PIK3C2A, PMS1, PMS2, PNKP, POLB, POLD1, POLD2, POLD3, POLD4, POLE, POLG, POLH, POLI, POLK, POLL, POLM, POLN, POLQ, POLR2A, POLR2B, POLR2C, POLR2D, POLR2E, POLR2F, POLR2G, POLR2H, POLR2I, POLR2J, POLR2K, POLR2L, PPIA, PPP4C, PPP4R1, PPP4R2, PPP4R4, PPP6C, PPP6R1, PPP6R2, PPP6R3, PRKDC, PRKX, PRPF19, PRPF31, PRPF38A, PSMB2, PSMB4, PTOV1, PURB, PUS7, RAB7A, RAD1, RAD17, RAD18, RAD23A, RAD23B, RAD50, RAD51, RAD51AP1, RAD51B, RAD51C, RAD51D, RAD52, RAD54B, RAD54L, RAD9A, RAN, RBBP8, RBM22, RBX1, RCHY1, RDM1, RECQL, RECQL4, RECQL5, REEP5, REPIN1, REV1, REV3L, RFC1, RFC2, RFC3, RFC4, RFC5, RIF1, RLF, RMI2, RNF168, RNF4, RNF8, RPA1, RPA2, RPA3, RRM2B, RRP9, SCML1, SCNM1, SDHA, SETMAR, SGPP1, SGTB, SHPRH, SLC33A1, SLX4, SMARCAD1, SMC5, SMC6, SMUG1, SNRPD3, SPO11, SPRTN, SRF, SUFU, TBP, TDG, TDP1, TDP2, TECPR2, TELO2, TFRC, TIMELESS, TLK1, TNFRSF10B, TOP3A, TOP3B, TOPBP1, TP53, TP53BP1, TP73, TREX1, TREX2, TRMT6, TSC2, TSEN34, TTC14, TTK, UBE2A, UBE2B, UBE2N, UBE2T, UBE2V2, UIMC1, UNG, USP1, USP34, UTP11, UVSSA, VCP, VPS29, WDR48, WRN, XAB2, XPA, XPC, XRCC1, XRCC2, XRCC3, XRCC4, XRCC5, XRCC6, ZBTB21, ZMAT3, ZNF22, ZNF451, ZNF740, ZRANB2, ZW10
